Paper: PMC9103286
Source: Rummagene, which extracts columns of genes from supplementary tables. Genes are given as human symbols even where the study used another organism, and not in the table's order.

Column: ijms-23-04568.nxml--Gene_Symbol
Caption: with altered expression in the brain in AD, in comparison to healthy brain tissue (**Table 2**)  The 25 BACE1 substrates differentially expressed in Alzheimer’s disease (AD). Identified from BACE1 experimental dependent proteins overlaid with BACE1 predicted substrate [37], subsequently compared against proteins differentially expressed in brain samples from individuals with AD and other non-AD diseases (epilepsy, stroke, traumatic brain injury, experimental autoimmune encephalitis). BACE1 substrates that are AD-specific are shaded grey. Validated and well-characterised substrates are shown in red. Details can be searched on GeneCards: https://www.genecards.org/ accessed on 6 May 2020ALCAMAPLP2CACHD1CADM1CNTNAP2CNTNAP4CRIM1DCCDNEREPHA4LDLRLIFRLYVE1NRXN3NTMNTRK2PCDH10PLXNB1PTPRDPTPRMROBO1ROBO2SDC4SDK1SORL1
Genes (20): CADM1, CNTNAP2, CNTNAP4, CRIM1, DCC, DNER, LDLR, LIFR, LYVE1, NTM, NTRK2, PCDH10, PLXNB1, PTPRD, PTPRM, ROBO1, ROBO2, SDC4, SDK1, SORL1
